Paper: PMC7647767
Source: Rummagene, which extracts columns of genes from supplementary tables. Genes are given as human symbols even where the study used another organism, and not in the table's order.

Column: ECAM2020-3829092.nxml--Gene_symbol
Caption: The top 20 target genes ranked by degree in the network are shown in **Table 4**  Key targets of HQXXD acting on CVAAKT1IL6VEGFAJUNEGFRCXCL8CASP3MMP9PTGS2MAPK8MAPK1EGFMYCFOSIL1BESR1CCND1CCL2FN1IL10
Genes (132): ABCG2, ACHE, ADH1B, ADRA1B, ADRA1D, ADRA2A, ADRA2C, ADRB1, ADRB2, AHR, AKT1, ALOX5, BAX, BCL2, BCL2L1, BIRC5, CASP3, CASP8, CASP9, CAV1, CCL2, CCNA2, CCNB1, CCND1, CD40LG, CDKN1A, CHEK1, CHEK2, CHRM1, CHRM2, CHRM3, CHRNA2, CHUK, COL1A1, COL3A1, CRP, CXCL10, CXCL2, CXCL8, CYP1A1, CYP1A2, CYP1B1, CYP3A4, E2F1, ECE1, EGF, EGFR, ERBB2, ERBB3, ESR1, ESR2, F3, FN1, FOS, G6PD, GJA1, GSTM1, GSTP1, HIF1A, HMOX1, HSPB1, HTR3A, ICAM1, IFNG, IGFBP3, IL10, IL1A, IL1B, IL2, IL4, IL6, IRF1, JUN, KDR, LTA4H, MAOA, MAOB, MAPK1, MAPK14, MAPK8, MCL1, MDM2, MMP1, MMP2, MMP3, MMP9, MPO, MYC, NCF1, NCOA2, NFE2L2, NFKBIA, NOS2, NOS3, NQO1, NR1I2, OPRD1, OPRM1, PARP1, PCNA, PGR, PLAT, PLAU, PON1, POR, PPARA, PPARG, PRKCA, PRSS1, PTGER3, PTGES, PTGS1, PTGS2, RAF1, RB1, RELA, RXRB, SELE, SERPINE1, SLC6A2, SLC6A4, SLPI, SOD1, SPP1, STAT1, THBD, TOP2A, TP63, TYR, UGT1A1, VCAM1, VEGFA

Column: ECAM2020-3829092.nxml--Key_target
Caption: The top 20 target genes ranked by degree in the network are shown in **Table 4**  Key targets of HQXXD acting on CVAAKT1IL6VEGFAJUNEGFRCXCL8CASP3MMP9PTGS2MAPK8MAPK1EGFMYCFOSIL1BESR1CCND1CCL2FN1IL10
Genes (20): AKT1, CASP3, CCL2, CCND1, CXCL8, EGF, EGFR, ESR1, FN1, FOS, IL10, IL1B, IL6, JUN, MAPK1, MAPK8, MMP9, MYC, PTGS2, VEGFA
